Paper: PMC8049318
Source: Rummagene, which extracts columns of genes from supplementary tables. Genes are given as human symbols even where the study used another organism, and not in the table's order.

Column: pone.0248680.s005.docx-0-Gene_symbol
Caption: those 38 BP, 19 are predicted to be regulated by PROX1 (Prospero Homeobox 1; **S4 Table**)  Biological processes predicted to be regulated by Prox1 identified by bioinformatics analyses of the 59 genes differentially expressed and predicted to be targeted by the 8 major differentially expressed miRNAs highlighted the regulation of endothelial cell proliferation containing 38 biological processes among which 19 were predicted to be regulated by Prox1.(DOCX)  Click here for additional data file
Genes (10): LPL, PAFAH1B1, MYOD1, EFNA1, FOXI1, APLNR, KATNB1, ACACA, PROX1, HMGB1
